Paper: PMC11786081
Gene lists read by software from the paper's tables and supplementary files (Rummagene). Names were converted to human gene symbols, whatever the organism studied; row order is not kept.

Column: mmc8.pdf-1-Unnamed_1
Genes (9): KMT2C, PIK3CA, TBX3, CBFB, NCOR1, AKT1, ARID1A, MAP3K1, CDH1

Column: mmc8.pdf-2-Unnamed_1
Genes (8): CBFB, PIK3CA, CDH1, ARID1A, MAP3K1, TBX3, NCOR1, AKT1

Column: mmc8.pdf-4-Unnamed_0
Genes (7): KMT2C, PARP1, MDM4, FGFR1, CCND1, MYC, E2F5
